Paper: PMC5340963
Source: Rummagene, which extracts columns of genes from supplementary tables. Genes are given as human symbols even where the study used another organism, and not in the table's order.

Column: supp_gr.207597.116_Supplemental_Tables.xlsx-S2-Table_S2_Genes_expressed_in_tissue-level_placental_transcriptome_but_missing_or_present_in_single_cells_only_in_the_single-cel_transcriptome
Caption: Supplemental Material
Genes (54): GNGT1, PFDN6, GH1, PLA2G2A, F13A1, PTGDS, COXFA4L2, CLMB, NNAT, ALDH3B2, ACTA2, RSRP1, TIE1, ADGRA2, KDR, COX4I2, CYP1A1, MYL9, CITED4, FLT4, SYNGR3, ENPP2, NR2F1, TSPAN15, H3-3A, LPCAT1, TBX2, TMEM263, RAMP2, SLC7A4, ADCY3, VWF, APOE, GATM, COL6A3, EGFL7, SF3A2, SOX18, AEBP1, GRK5, PSCA, KISS1, NPDC1, PPP1R14C, EGFL6, CCDC85B, SMAD6, CLEC3B, MFAP4, CYP1B1, EHD2, MMRN2, AGTR1, PPP1R14A

Column: supp_gr.207597.116_Supplemental_Tables.xlsx-S3-Table_S3_Genes_detected_in_single_cell_analyses_including_syncytiotrophoblast_that_were_not_detected_in_tissue_level_placental_transcriptome
Caption: Supplemental Material
Genes (814): KIF1B, PROSER1, SH3BGRL2, EMC2, COA1, CNTD1, SHISA9, LAMTOR4, MRPL53, SELENOK, PHKG1, ZNF490, NMRK1, GBP4, EIF1AX, SLC9A4, MTPN, H2AC17, MRPL57, SBDS, SMIM26, LAMTOR2, RPAIN, CMC2, OCLN, DCLRE1C, MBOAT1, MOB3B, OTUB1, USP31, PPP6R3, MEAK7, RESF1, EMC3, PYROXD1, CEP152, BCAT1, KANSL1L, TPGS2, SNU13, NDUFA3, COA6, MZT2B, BOLA2, FBXL20, TEX30, POLR2J2, NEMF, SEMA4D, ELK4, ERVMER34-1, TBC1D8B, NAV2, SACK1B, AGAP9, IHO1, WBP1L, POLR2J, RBM14-RBM4, TSC1, DCAF8, SMDT1, STAU2, ARHGAP32, PDK1, RPAP3, LRTOMT, KDM5D, GAREM1, FER, PIM2, ZNF106, RGS16, H3-5, CDKN1C, TOMM5, CCDC167, DEPP1, TMEM144, TMEM230, TENT5C, RAB15, NSUN5, ZFP36L1, RNASEK, BCL2L2-PABPN1, FAM133B, PRSS27, ZNF543, SMC2, ACADSB, KIF21A, TVP23B, AP5S1, RPS10-NUDT3, ABRACL, STK26, TAB3, NPIPB3, GSTA3, TPD52L2, TMEM97, CACUL1, STRBP, SERF2, SIKE1, CERS5, ZNF268, ACACA, RAB30, BOLA2B, PSMD9, ZNG1F, MIMS2, SRSF7, VPS13A, COA8, SLC35F6, DDX19B, PTPRK, TMC5, UTP14A, OCIAD2, IQCB1, MAP7D2, MPLKIP, OST4, GREB1, FMC1-LUC7L2, C1orf21, NPIPB15, EPG5, BOD1L1, COMMD3-BMI1, SYNRG, PHYHD1, PYURF, MYNN, EMC4, PALM2AKAP2, CYP51A1, GPX3, STX16, MICOS10, RBM41, ID1, ANKRD44, PSMA2, RAB3IP, FAM156A, RGPD8, CCDC174, MAB21L3, TFDP2, BROX, JADE1, TMBIM4, TMEM243, C1orf56, SELENOW, CNEP1R1, PTPMT1, CSNK2A1, EXOSC6, DMXL1, PMS1, GPATCH4, BCDIN3D, SFMBT2, TCF7L2, DNAH14, TCEANC, HILPDA, MYCL, NELFCD, ZNF526, KAT6A, SREK1IP1, DPH3, L3MBTL3, AHCYL2, CDHR4, GCSH, CNOT4, LAMTOR3, SPRY2, MTFR1L, RSRP1, H1-4, UPK3BL1, AKAP17A, RPL41, TLCD2, NEK5, ANKRD28, WASHC2C, MAP3K13, RABGEF1, CDK11B, EZH2, PLEKHA8, LAMTOR1, CHML, SBNO1, MGA, CSNK2B, DIMT1, ECHS1, ATRAID, PRKX, MPC2, BSCL2, NME2, COX14, SREK1, WLS, NBPF20, RAD51D, MOB4, IER3IP1, CEP95, KBTBD8, RTCB, ACVR2A, RGPD5, RAPGEF6, DDX3Y, COPG1, LUC7L2, MMAB, IFNLR1, NIFK, SLC12A2, SLC52A1, UQCC6, NPIPA8, CEBPZOS, ATF7IP2, NABP1, NR4A3, CMSS1, L2HGDH, TMEM52B, ABHD16A, RTCA, CCDC34, CPD, FECH, HNRNPL, PAGR1, NUAK2, FAM111A, NCOA1, LTN1, TMEM135, DACT3, SLIRP, ARL16, SPECC1L, PHYKPL, FBXW7, DMD, KATNBL1, SRSF8, CARMIL1, EVA1A, SNX22, FASTKD2, BLOC1S6, CHRM3, CIMIP2A, MTG1, CHMP1B, C3orf70, TMX2, MSMO1, TDRP, APMAP, TULP4, HSH2D, CSF2RA, PLGLB1, CDK11A, EMC6, SEC22B, INS-IGF2, TMEM242, COXFA4L3, RCC2, KNTC1, WNT3, NBPF11, DUSP10, PITHD1, GPHRB, GSTM3, MAU2, GSKIP, BCL2L11, IST1, GRAMD1C, PEG10, TATDN3, GPHRA, KANSL3, TYW3, RTF2, NBPF10, KLHL42, TMEM141, STMP1, PELO, RO60, GALNT18, FLCN, RGPD1, NKX3-1, KNOP1, PTCHD4, SPICE1, ZNG1A, RBMXL1, IFT43, MIEN1, ZNF518A, TERF1, SC5D, ARL3, PATJ, ATXN7L3B, KXD1, SLC35A1, SPTSSA, PPP1R9A, ZNG1B, ASB3, FAM234A, AVPI1, NSRP1, METTL15, HYPK, MTLN, PMF1, COA3, KANSL2, PTPRE, COX20, TMEM263, LCLAT1, RPS17, CRIM1, COA4, SCAF8, FAM117B, ARFGEF3, ZNF462, WASHC3, IFT74, PPP2R2B, ZC3H11D, HSD17B7, U2AF1L4, SMIM7, SCHIP1, ANKRD37, MAPK1IP1L, TRAPPC5, CCSAP, EIF3CL, LYSET, CREBRF, SPPL3, MASTL, TMEM212, FYB1, PDIA4, PDE4B, BABAM1, LARP4, HPS5, FNIP1, NELFE, SMG9, GET4, EAF2, TMEM248, TRAPPC8, GSTT1, EXOC4, ORC6, MSANTD3, DDX39B, PLGLB2, SMIM15, ICE2, VKORC1, GLCCI1, BRK1, OSER1, UQCC2, TUG1, NTPCR, ASTN2, ATP7B, GON7, ZBTB8A, MCTP2, ARB2A, COLGALT1, NR4A2, MIPOL1, KANSL1, HNRNPDL, SMN2, CMTR1, RBM34, ULBP3, COX15, ATP6V1F, HSBP1L1, PTGR1, PGAM5, CTSV, CLEC7A, BLNK, PPP2R2A, PURB, GTF2H2C, UMPS, RBBP5, F5, TBC1D24, MRPL22, IGF2, GID8, TIMMDC1, CLN3, EOLA1, COL4A2, MRAS, YBX3, MICU2, AK6, SRGAP1, NBPF1, ZMAT3, ENAH, ATP5MF-PTCD1, COCH, TIMM23, POGLUT1, DESI2, MGME1, EID1, CELF1, COX7A2, SLC35E2B, METTL21A, UFL1, CKAP2, NBEAL1, FAM156B, HBS1L, TMEM69, EMC7, ECI2, PPHLN1, VPS51, FAM204A, GCC2, PRR14L, ERCC5, FAM76A, RPL36A-HNRNPH2, KIF13B, SRSF6, CEP63, PCDH11X, KIAA0040, GALM, TMA7, ZNF587, SPG11, FRAS1, WNK4, GPR143, NBPF14, HES1, PHLDA2, ATAD2, RPP14, NCKAP5, VPS13B, ERVW-1, CEP295, MB21D2, SEMA6D, ELP5, PEAK3, CCDC125, BARD1, SELENOP, MYO7A, DHX8, CMYA5, SULT1A3, EPM2AIP1, PXDC1, ODF2L, PTRHD1, SELENOI, POU6F2, BAG6, MVB12B, FBXL18, STON1-GTF2A1L, EIF2AK2, RAB10, PTER, TASOR, CRX, RMDN3, HNRNPU, CIPC, WRN, PKM, NFATC3, SNCA, RHOB, SMIM19, IQCN, DAP, KAT6B, CYSTM1, PSMD4, ORC4, R3HDM4, PTBP3, XPNPEP3, CHCHD7, ADRB1, SRSF11, RBM3, GSR, PBDC1, MRPL30, NBPF15, DAND5, R3HCC1L, DBT, GUCD1, MSH5, BRAF, SHTN1, TIPARP, HSPA1B, KAT7, CKMT1B, GDAP2, ELAPOR1, ZNF652, MRE11, PRRC2C, PPP3CA, ANXA8L1, ANAPC16, ANKRD36, TMEM258, SMN1, SELENOT, ARL17B, FGFR2, CTDNEP1, H4C3, YAF2, MYCBP, CD24, RTL8C, PNISR, TIMM10B, EFCAB14, CTSL, RAB5IF, SYCP2L, CHP1, NSUN6, FOXO3, RTL8A, TNRC6B, P2RX5, SRSF2, CPLANE1, PCDH11Y, PRG2, BEX3, TP63, CCDC152, TENT4B, SRSF10, CISD2, PGAP2, RBMX, RFFL, EFNA5, RASGRP3, NAA38, EMC1, CEP20, SRSF4, TMEM254, TMEM245, CCDC122, CAMTA1, ACAD11, NUP62, PIKFYVE, SVIL, SUPT20H, ALYREF, TAB2, NPIPB5, WDR83OS, AASS, IL10RB, ABHD17B, SRSF1, GEMIN8, ALG13, VMP1, ATP5F1E, RBFOX2, SERPINE3, XKR9, TMEM140, EPPK1, BRIP1, RMI2, PCLAF, POLR2J3, RRP15, KMT2A, SUCO, CASP8AP2, EIF5A, TONSL, PPP1R12B, LSM8, U2SURP, LAMTOR5, TENM3, TRIAP1, ISY1, TMED7, SF3B6, SLX1B, ZMYM5, SRSF5, SELENOS, SMIM30, TMA16, URGCP-MRPS24, MAP3K20, PTBP2, TIMM21, MBNL1, GOLGA8B, TMEM205, CFAP54, OARD1, SMIM20, KMT2E, TNFAIP8L2-SCNM1, POTEE, MTHFS, MRPL54, SPATS2L, TMEM170A, VRK2, ZC2HC1A, ANAPC15, RGPD4, ARL2, ACKR2, MIDEAS, AHI1, CHMP3, GCNT2, ATP5ME, C18orf32, INO80C, KDM4C, PAXBP1, FMN1, GNG10, CDKL5, NSG1, JADE3, KMT2C, PFKFB2, TVP23C, URI1, RGPD6, CCDC73, TINCR, ANXA8, SRSF9, NR6A1, WDR45B, TRMT112, GTPBP8, RGPD2, PLEC, SMIM14, CDK5RAP2, GINM1, PPP1CB, ZFP36, SLC18B1, RASEF, MANEAL, PSENEN, MARVELD3, MLXIPL, NEK1, RPL17-C18orf32, ENOPH1, STARD10, ADIRF, UGT8, POLR1G, NREP, ERC1, NADK2, APOL6, TOMM7, CNPPD1, MIS18BP1, PLGRKT, ARID4A, CCSER2, C8orf76, SRSF3, PI4K2A, BBIP1, CCZ1B, CERS2, CPQ, ABCC9, PXN, RIF1, TM9SF1, HNRNPF, CHTOP, SPIDR, PLEKHG4B, EIF3C, AKAP9, IRF2BPL, RANBP17, RBM48, KIAA0825, KIAA1586, CENPC, GTF2H5, MTCH2, KIAA1328, RABGAP1L, MICU1, POLR2A, SLC50A1, METTL17, H2AC18, CAMSAP2, CNIH1, NTMT1, HSPA2, TBC1D32, CKMT1A, SFSWAP, TRMT10C, SLC16A5, HBEGF, FANCD2, MOB1A, NEIL2, POLDIP3, ZFHX3, NANS, ATG7, IGSF10, SNAPC1, TUBB4B, ORC3, DCUN1D3, HIPK1, ANKHD1, MROH1, CNOT11, ARHGEF5, PRRC2B, OPA1, DIABLO, SCAF11, TASOR2, PET100, GRHPR, RBMS3, LPP, NDUFA7, ATF7, SRGAP2C, ZNG1E, GSE1, SLC39A11

Column: supp_gr.207597.116_Supplemental_Tables.xlsx-S4-Unnamed_1
Caption: Supplemental Material
Genes (16): CYSLTR2, P2RY6, LGR4, ACKR2, GPR87, BDKRB1, FZD10, LGR5, TPRA1, GPR22, GPR137, OPN3, GPR171, S1PR2, ADRB1, GPR143

Column: supp_gr.207597.116_Supplemental_Tables.xlsx-S4-Unnamed_2
Caption: Supplemental Material
Genes (18): LGR4, GPR37, GPR171, ACKR2, P2RY6, CXCR6, EDNRB, GPR137, FZD10, FZD5, LGR5, GPR143, TPRA1, S1PR2, GPR87, OPN3, F2RL2, ADRB1

Column: supp_gr.207597.116_Supplemental_Tables.xlsx-S4-Unnamed_3
Caption: Supplemental Material
Genes (19): PTAFR, S1PR2, TPRA1, GPR84, C3AR1, C5AR1, DCX, FPR3, CYSLTR1, ADORA2B, GPR65, CXCR4, CCR7, P2RY13, CCRL2, GPR183, FPR1, OPN3, SUCNR1

Column: supp_gr.207597.116_Supplemental_Tables.xlsx-S4-Unnamed_4
Caption: Supplemental Material
Genes (16): ACKR2, HCAR2, GPR146, S1PR2, CMKLR2, CHRM5, ACKR3, CCR1, GPR78, LGR4, CXCR4, HCAR1, GPRC5A, EDNRB, HCAR3, OPN3

Column: supp_gr.207597.116_Supplemental_Tables.xlsx-S4-Unnamed_5
Caption: Supplemental Material
Genes (26): GPR84, GPR34, HCAR1, GPR143, LPAR6, GPRC5B, AGTR1, P2RY6, GPR146, GPR183, ADRB1, FZD2, GPRC5A, LPAR1, ACKR2, LGR4, EDNRB, OPN3, GPR107, CX3CR1, C5AR1, GPR78, GPRC5D, CXCR4, S1PR2, APLNR

Column: supp_gr.207597.116_Supplemental_Tables.xlsx-S4-Unnamed_6
Caption: Supplemental Material
Genes (33): F2RL1, LGR4, LPAR1, CMKLR2, ACKR3, BDKRB2, PTEN, SMO, MRGPRF, FZD6, FZD4, GPRC5A, ADRA2C, F2R, TPRA1, GPRC5B, S1PR1, GPR137, SSTR1, S1PR3, OXTR, HTR1B, EDNRB, LPAR6, GPR107, GPR176, FZD2, F2RL2, GPR157, OPN3, HTR2B, ADRA2A, CHRM2

Column: supp_gr.207597.116_Supplemental_Tables.xlsx-S4-Unnamed_7
Caption: Supplemental Material
Genes (25): F2R, OXTR, GPRC5A, MRGPRF, OPN3, LPAR1, F2RL1, GPR107, F2RL2, LGR4, SSTR1, S1PR3, TPRA1, HTR2B, GPR157, HRH1, FZD2, GPR137, LPAR6, S1PR1, GPR176, SMO, FZD6, CHRM2, CMKLR2

Column: supp_gr.207597.116_Supplemental_Tables.xlsx-S5-TableS5_The_paired_list_of_interacting_ligands_and_receptors_used_in_the_analysis_of_putative_interactions
Caption: Supplemental Material
Genes (332): PTGER3, VIPR1, NPBWR1, TNFRSF11B, PAQR6, FGFR2, TEK, ADRA2A, IFNAR2, RXFP4, MC4R, TGFBR2, PTPRB, GRM5, HRH2, BMPR1A, IL6ST, EDNRB, PGR, TNFRSF6B, CHRM3, CD40, ADRA1B, GRM8, MC5R, TAAR1, PTGER4, ADRA2C, BDKRB1, TACR3, TACR1, GNRHR, FZD3, PTPRZ1, GPR107, FZD7, SCTR, CCRL2, CSF3R, CX3CR1, NOTCH2, CXCR2, MC1R, LTB4R, CYSLTR1, IL1R1, IL1R2, CXCR1, CALCR, CHRM4, C5AR2, NRP1, MTNR1A, PRLR, ACVR1, IL13RA2, S1PR1, GRM7, CCR8, QRFPR, CCR5, NMBR, IGF2R, BRS3, CSF2RB, IL18RAP, IL7R, TNFRSF1B, PAQR9, EPHA7, FPR2, HTR6, APLNR, OPRK1, FZD4, CHRM5, CHRM1, EPHB1, CXCR5, HRH3, SSTR3, PTGER2, PTGDR2, HRH4, EPHA8, LPAR4, HTR1F, TGFBR3, IL2RG, HRH1, FPR1, MC2R, IL17RA, ACKR4, NPSR1, TRHR, RXFP2, TNFRSF18, HTR2C, KISS1R, TNFRSF9, DRD4, ACVR2B, MC3R, PDGFRB, HTR1E, HCAR1, TNFRSF8, GRM2, EPHA3, ERBB4, LPAR3, BDKRB2, EPHA4, FZD10, IL2RA, GLP2R, HTR4, AGTR1, CHRM2, BMPR2, EPHB4, AVPR2, FZD2, HCRTR2, TBXA2R, GRM4, NMUR1, NOTCH3, GIPR, TNFRSF10C, CCR7, DRD2, MPL, FGFR4, BMPR1B, GALR2, UTS2R, IGF1R, FSHR, HCAR2, LIFR, LPAR6, FPR3, LPAR2, VIPR2, GPER1, EPHA2, LTBR, ADRA2B, IFNAR1, NTSR1, CCR6, EPHB2, ADRB1, NTRK1, XCR1, IL5RA, AVPR1A, NPY1R, ACVR1B, PAQR8, PTGDR, CCR3, HTR2A, PAQR5, F2RL3, IL11RA, FZD9, DRD1, GRM1, PTGFR, LHCGR, PTH2R, IL10RB, OPRL1, RXFP3, FLT4, CXCR6, DRD5, SUCNR1, GRM6, IL3RA, NMUR2, OPRD1, MST1R, NOTCH1, OXTR, IL2RB, PROKR2, GHSR, TACR2, FLT1, ACVR2A, CNTFR, HTR5A, NTRK3, ACKR3, IL9R, CCR10, IL15RA, PROKR1, CYSLTR2, CXCR4, NRP2, ESR1, ESR2, CD27, NTRK2, MCHR2, AGTR2, MTNR1B, C3AR1, IL12RB2, TNFRSF14, F2RL2, KIT, SSTR2, FGFR3, GCGR, PAQR3, NPY4R, CCKAR, ACKR1, FZD8, IL13RA1, GHR, TSHR, LTB4R2, CSF1R, DRD3, HTR1B, ADGRB1, CD4, EGFR, ADRB3, TNFRSF11A, TNFRSF4, NPBWR2, CXCR3, HTR1D, ERBB2, FZD6, IL18R1, F2R, CCR9, NPFFR1, AVPR1B, IL10RA, S1PR5, PDGFRA, CCR1, NR3C1, LPAR5, PTGIR, MET, EPHB6, IFNGR2, TGFBR1, SSTR1, OPRM1, IFNGR1, PTGER1, PTH1R, S1PR3, FLT3, NGFR, HTR2B, FZD5, HTR7, IL4R, GRM3, EPHB3, SSTR5, PRLHR, ADCYAP1R1, TNFRSF10A, NPFFR2, CMKLR1, ACKR2, CCKBR, MCHR1, GALR3, CALCRL, IL33R, ADRA1D, NPY5R, NPY2R, LPAR1, EDNRA, TNFRSF10B, CSF2RA, MLNR, FAS, INSR, EPOR, OXGR1, KDR, ADRB2, IL12RB1, IL6R, TNFRSF10D, ADRA1A, GALR1, GHRHR, CRHR2, SSTR4, S1PR4, EPHA1, OSMR, ERBB3, EPHA5, PAQR4, NTSR2, LEPR, GRPR, CCR4, TNFRSF1A, RXFP1, ADGRB2, HCRTR1, NOTCH4, CRHR1, GLP1R, TNFRSF25, C5AR1, FGFR1, CCR2, HTR1A, S1PR2, AMHR2, FZD1

Column: supp_gr.207597.116_Supplemental_Tables.xlsx-S5-Unnamed_1
Caption: Supplemental Material
Genes (318): RLN3, FGF13, IFNA5, LTA, PTH2, IL1A, HSD3B1, WNT7B, IFNA17, IFNA10, FGF18, GAL, CCL15, INHA, LTB, NDP, UTS2, TNFSF8, PROK2, EFNB3, PDGFA, SDHD, GLS2, RLN1, PGF, CORT, IFNA7, NPFF, SDHB, GH2, NPB, ASAH1, GLS, PTGS1, IL10, TGFB2, CXCL12, IL12B, IFNA13, PTGIS, SCT, VIP, CCL11, AVP, BMP2, LTA4H, NMU, CCL1, TNFSF14, EFNA4, BMP15, CSHL1, PTHLH, HSD17B1, FGF4, CSH1, ASAH2, IFNW1, GLUD2, NGF, IFNA16, NRG1, BDH1, TPH1, FGF7, GCG, CXCL16, WNT2, EREG, FGF19, TGFA, CCL22, HCRT, CCL4, CX3CL1, CHAT, EFNA5, CCL28, JAG1, FGF9, PTN, CYP2S1, GALP, PTGDS, CCL21, CCL3, IAPP, CTSG, IDH2, CSH2, KISS1, IL17A, CXCL3, TNFSF4, CXCL10, IL18, ALOX5AP, IFNA6, CCL14, WNT1, FGF12, TGFB3, GNRH1, NMS, PENK, INSL5, CRH, EGF, IL9, EPO, DLL4, WNT5A, CXCL6, CD70, ASAH2B, ACER3, CCL17, CCL2, VEGFB, VEGFC, MST1, WNT3A, CCL19, IGF1, GLUD1, SST, NPS, PTGES, FGF8, IL2, TSHB, CYP19A1, FGF11, BTC, TBXAS1, IFNB1, MMP1, FLT3LG, GIP, CCL25, PDYN, IGF2, XCL1, IFNA8, HSD17B2, NTF3, TNFSF10, BMP10, CALCA, INS, ANGPT2, PYY, BMP3, LDHA, NMB, GNRH2, IL15, BMP7, POMC, CCL26, WNT7A, GHRH, MLN, ADM, IL1RN, FGF5, CCL24, IL12A, EFNA2, PROC, PTGS2, GH1, F2, PPY, IL4, LHB, BMP5, FSHB, ENPP2, PTDSS1, IFNA1, ALOX5, DLK1, PDGFB, CCL5, KNG1, PPBP, CCL13, OXT, PTGES3, SDHC, THPO, WNT4, TAC1, EFNA1, BMP4, PROK1, CCL8, EDN1, IL11, QRFP, ANGPT1, CSF3, INSL3, WNT9B, RLN2, IFNA14, ACER2, CCL20, UTS2B, ANGPTL1, VEGFD, CCL23, C3, EFNB2, BMP8B, HGF, EFNA3, LEP, VEGFA, IL1B, PTGES2, ANXA1, TAC3, PTH, SDHA, APLN, CSF2, NPW, FGF3, MDK, ASIP, EDN3, FGF1, AGT, CTF1, UCN, AREG, OSM, CSF1, IFNA21, FASLG, IL7, CNTF, EDN2, CD40LG, INHBA, CCK, IFNA2, CCL27, FGF2, HDC, ACER1, XCL2, TNFSF11, TNFSF9, IL16, DLL1, IFNG, CXCL2, FGF17, WNT3, NPY, IL33, FGF14, DDC, BMP6, PRLH, FGF6, NTF4, BDNF, CXCL11, TNFSF18, ADCYAP1, IDH1, TNF, IL13, INHBB, EFNB1, CXCL8, PNMT, PRL, GHRL, CXCL5, NPVF, FGF10, PNOC, TGFB1, TRH, CXCL13, HPGDS, PMCH, IL6, CLEC11A, C5, JAG2, CXCL1, IL5, NTS, MMP13, CXCL9, TNFSF12, DEFB4A, LIF, DLL3, FGF16, GRP, RARRES2, CCL7, INHBC, AGRP, AMH, HEBP1, IL3, CCL16, IFNA4, HBEGF, HSD11B1
